Paper: PMC7538786
Gene lists read by software from the paper's tables and supplementary files (Rummagene). Names were converted to human gene symbols, whatever the organism studied; row order is not kept.

Column: Table_1.docx-0-Symbol
Caption: semen characteristics. Of the 84 target genes tested, 81 genes produced a detectable product (**Supplementary Table 1**)  Click here for additional data file
Genes (83): ACTB, ASH1L, ASH2L, ATF2, AURKA, AURKB, B2M, BAZ1B, CARM1, CDYL, CIITA, CXXC1, DNMT1, DNMT3A, DNMT3B, DOT1L, DZIP3, EHMT2, EP300, EPC1, ESCO1, ESCO2, EZH2, FBXO11, GAPDH, HAT1, HDAC10, HDAC11, HDAC2, HDAC3, HDAC4, HDAC6, HDAC9, HPRT1, ING3, KAT2A, KAT2B, KAT5, KAT6A, KAT6B, KAT7, KAT8, KDM1A, KDM5B, KDM5C, KDM6B, KMT2A, KMT2C, KMT2E, KMT5A, KMT5B, MBD2, MYSM1, NCOA1, NCOA3, NCOA6, NEK6, NSD1, NSD2, PAK1, PRMT1, PRMT2, PRMT5, PRMT6, PRMT7, PRMT8, RNF40, RPL13A, RPS6KA3, SETD1A, SETD1B, SETD2, SETD3, SETD4, SETD5, SETD7, SETDB1, SETDB2, SMYD1, SMYD3, UBE2A, UBE2B, USP16
